Paper: PMC10602567 (part 2 of 5)
Gene lists read by software from the paper's tables and supplementary files (Rummagene). Names were converted to human gene symbols, whatever the organism studied; row order is not kept.

Column: ADVS-10-2301868-s008.xlsx-unciliated_epithelium-relative_to_Fig_7b_Fig_S7c
Caption: Supplemental Table 8  Click here for additional data file
Genes (1652): SNRPB2, KMT2E, BRWD3, RPL7A, GPI, S100A16, HLA-DMB, GSTO1, HES1, PGGHG, PSMA7, IFT43, AKAP19, ZDHHC20, HLA-DPA1, TFF1, HMGN2, IFI27L1, LY6E, F11R, HLA-DRB1, CTNNAL1, HMBOX1, ITGB4, LMAN2, CEP290, CLDN1, ERP29, NR4A1, RAB21, SERPINA5, OAZ1, ATP5PO, MGST2, HNRNPA1, PTPRF, THBS2, DSP, PIGR, BIRC3, BRD10, BCLAF1, TMOD3, TSPO, TNFSF9, MMEL1, ATP5MC1, CSDE1, CDC50A, RARRES2, BBLN, NDUFS3, LAMA3, MYO1B, LSM1, PDLIM2, CISD1, NDUFAB1, SLC7A11, PSMC5, FNBP4, VPS13D, DBI, ARL6IP5, TNFAIP6, CD248, UBXN7, PDE4B, CITED4, USP9X, REC8, CCDC71L, DIP2A, COX7B, COA3, ARRDC2, FRYL, CDK18, ATP1A1, RPL27, FAM174B, COPRS, F3, ATP6V1G1, PLOD2, EGLN1, DDIT4, EPN2, GOLGA8A, DBP, CD109, CXCL8, MT-CO2, HP, HSP90B1, SSR2, FGD6, HLA-DPB1, ATP2B4, RALGPS2, RAB5IF, PTPN3, PUF60, KLF10, NOP10, USP3, MORC3, ATP11B, POLG2, RPS2, UBL5, HECTD4, DYNLL1, PRELID1, ANXA4, TLK1, LBR, HSP90AB1, MT-CO3, SLCO4A1, MUC12, CD70, C1orf56, SNRPD1, HSPA1A, KPNA2, FDFT1, RBBP8, EMP3, ATP5F1D, EFHD2, SERPINB2, PFDN2, HIGD2A, RBIS, BAZ2B, NDUFS7, RPL10A, TMEM160, ISLR, DDX6, RAB31, GPBP1, NDUFB10, HPS3, ARHGAP18, TMBIM4, C1QBP, DENND4C, COL4A1, C1R, KIZ, MRPL51, COL1A2, CCNG2, NSMCE1, SRSF4, CANX, RORA, YY1, UGCG, POLR2K, INSR, SCD, PRMT1, ATP5MC3, ENO1, STRAP, ADAM9, PLGRKT, FNBP1L, MRPS33, TSC1, PARD3, ATP5PB, RETREG2, FIS1, TFAP2C, PERP, HOXB3, EHF, GAPDH, STOML2, RGCC, NCALD, TMEM165, GPRC5C, CDH1, PTGR1, AMN, PACSIN2, COX7A2L, AHNAK2, EHBP1L1, MRPS12, PLXNB2, TUT4, ARL2, INSIG2, TIMM10, STXBP6, CHCHD1, MYL6B, WASF2, DNAJB4, GPR160, UBE2E3, PDK1, MIER1, MGST1, ECHDC1, NDUFB7, DNM2, AKR1B1, LAMC2, TBL1XR1, EIF6, CALM1, NACA, SH2D3A, MAGED2, ARFGEF2, FOSL2, CRYBG3, PDLIM5, LSM10, PYGL, PLEC, TNFRSF11B, TMBIM1, UQCR11, CAPS, NDUFB3, NARF, HLA-A, TOB2, FCGRT, EDF1, ATP1B1, PAX8, ARF4, NECTIN4, LRRFIP1, SPRED1, TNFRSF12A, NUFIP2, NIT2, TTLL12, GPATCH2L, OGA, RPS27A, BACE2, CDKN2AIP, EMC7, SCNN1A, CDS1, COX7C, UBC, BIK, SEMA4D, PIAS2, EPS8L2, MUC4, ESCO1, TBX3, DYNLT3, A1BG, DMKN, SELENOP, PTP4A2, CFTR, NDUFS2, ANXA1, KLF6, MICOS13, MFAP4, IRF2, DAB2IP, LMO7, ATP5IF1, DNAJC5, MET, ZMYND8, CHCHD5, INTU, NDUFB5, ZNF608, SH3PXD2A, MPST, NDUFB4, IGFBP2, SERF2, SAA1, PSMB4, NCOR2, GPX3, BANF1, ABRACL, SH3GL1, CTTNBP2NL, TSLIG1, TPRKB, INSIG1, GLIPR1, STX18, MED31, MRPL33, MORN2, DDIT3, FAM53C, KMT2C, PEDS1, TPM4, BRD1, H1-0, FMN1, DAPK3, SPOPL, SLC16A3, MELTF, HSPA1B, ARRDC4, WDR54, MYSM1, MT-ND4, BAIAP2L1, CA12, NEDD8, TCEAL9, ALDH1A3, MRPS15, SSB, JUNB, PKP3, PSMG1, PRDX2, FAM133B, SLC6A8, TMEM65, HPS4, RPL15, DDIT4L, PPL, UBL3, LSM7, PHC3, SELENOS, TCEA1, DSG2, TBC1D9B, IGFBP6, IFNAR1, TMEM123, TPGS1, CYP3A5, NDUFB9, CHST15, CSF3, PPP1R13L, RNF169, IL13RA2, SUN1, FKBP1A, MRPS18C, GALNT3, PRDX3, FXYD5, SRGAP3, ALKBH7, FN1, IGFBP4, CXCL1, PSMA3, SRA1, ILF2, TXN, LTBP3, ZKSCAN1, FLII, AMD1, SST, LTBP1, CLDN10, ATP6V0B, RPS19, ESYT2, ERAP2, TMEM219, TGM2, AGRN, G0S2, PSMD7, B2M, SDF2L1, APRT, CDH3, SLC25A3, PTTG1IP, PRDX4, ATP11A, CTDSPL2, ADGRF1, AURKAIP1, TAF10, RPS9, GAREM1, COX8A, ZFP36L1, PXDN, KIF2A, MALL, TEAD1, DCTN3, TFPI2, YIF1A, DEPP1, IFI27, COX4I1, LPIN2, HSPD1, ATP5F1E, SLC6A14, IQGAP1, ZBTB1, ATP2B1, PFDN5, RAI14, SF3B5, LDHA, RNF213, MRPL52, TMF1, CD74, MFAP2, GPBP1L1, ERGIC1, EIF4EBP1, SPP1, BRWD1, NDUFV2, BCAT1, PPFIBP1, HGF, CD46, PKIG, LAMC1, SLFN5, CHID1, UBA6, SPAG9, CEP350, MGAT3, MBNL2, WDR83OS, TPD52, HMGA1, CYB5B, REXO2, PAM, COX7A2, CCDC186, SPEN, SEMA3C, MT-ND2, AK4, RLF, NBL1, ATRAID, NBEAL1, FHL2, LPP, MRPL32, KPNB1, NDUFB1, NDUFS5, MASP1, ESRP1, ELF3, CTSL, PRRG4, TIMM8B, PLEKHG3, PLPP5, PURA, MYDGF, SUB1, STK24, FKBP11, EEF1A1, KDM2A, APLP2, CUTA, SLC25A23, PADI1, PPIC, TRAPPC4, KRT17, RPS4X, NFKB1, MYO6, ETFB, FLNB, TM9SF3, SMOC2, TC2N, NPC2, RPL3, AP2S1, TECR, FBXO34, SLC2A1, PAXBP1, STAT1, RASSF8, ZNF395, GSTP1, TMEM167A, AKR1C3, CXXC5, MYL12B, SEC61G, PSMB6, BICD1, ISCU, THBS1, LIMCH1, RFXANK, CDC26, C19orf53, LSM3, H2AZ2, CSTB, HDDC2, HSPA5, TMEM132A, OAF, NAA20, TSC22D2, PHPT1, NNMT, ANXA2, CLDN4, NRIP1, CALB1, IER2, TNIK, TNIP3, NAA10, INTS6, TIMP1, CERT1, H2AZ1, JOSD2, SLC44A4, CDH11, CAST, TPM3, UQCRH, OSTC, IFRD1, MMP26, SNRPC, IL17C, TST, SLC3A2, RIOK3, ANTKMT, SMG1, RNF149, GTF2H5, DHRS3, RRAGD, NDUFS8, SMCHD1, SCNN1B, CSNK1E, NDUFB11, S100A4, SET, MRPL34, TSPYL2, INHBA, CLMP, PLAGL1, CNPY2, H2AJ, CEP95, ZNF91, SLC39A10, KIAA1191, SYNGR1, CCL2, DCAF5, LCOR, PGAM1, ATOX1, GNE, BSG, ZNF207, NPC1, SNRPD2, POMP, BMPR2, FKBP2, PHLDA1, SELENOH, CD69, MFGE8, RRAGC, CDA, SEM1, EXPH5, BPTF, QSOX1, IL4I1, RTRAF, ITGAE, TRIP10, SLC25A37, PCM1, SERPINE2, WSB1, FNDC3B, DKK1, WEE1, PHB2, CD40, YEATS2, TMEM45B, COXFA4, TNFAIP2, UQCRFS1, RHOV, SLC5A3, ASRGL1, IER3, CNIH4, KDM5B, MRPL57, RASSF7, PHF3, ANO6, ITGB8, NDUFB6, ECHS1, DLG1, TSC22D3, SDC4, RPS7, ATP13A3, ISOC2, SIGLEC15, PARP14, ETS2, RPS14, NUDT5, SLC6A6, TAGLN2, HOOK3, NDUFA2, EREG, SECISBP2, PCDH18, DRAP1, S100A11, RAB34, LAMTOR5, NDRG1, FAM229B, ANKRD11, GSN, PSMD1, SCPEP1, SRP14, SNCB, SLMAP, BHLHE41, HK1, HSPE1, ST14, ECM1, GLRX5, PHKG1, TPI1, ENY2, SOX9, DYNC2I1, ITCH, LAMTOR1, MRPL43, FGF7, RPL19, MTHFD2L, DNAJC15, ZDHHC7, MAP3K8, CCNL1, KATNBL1, RPA3, COL1A1, SNU13, CEMIP, CTSA, REX1BD, DDX17, CCN2, BAX, TWIST1, RABAC1, GPAA1, FXYD3, POFUT4, NHERF1, CXCL2, APPL1, JUN, KRTAP2-3, JUP, PLIN2, ARPC3, HSBP1, NFAT5, TBC1D17, PREX2, NCOA4, VEZF1, RIMKLB, RHEX, CTNND1, APOL2, PODXL, ASXL1, NID1, HILPDA, FAM162A, CHMP2A, MIF, PRDX6, MYEF2, PET100, FKBP7, SETD2, PGK1, FIBP, CREBRF, GJB3, SERBP1, SH3BGRL, RBPJ, ARL3, H2BC5, TOMM7, PTGS2, IFI6, PKN1, COMMD4, FXR1, BRD2, DCN, SAR1B, LMO4, PSMA2, KRT23, HOMER3, CDC42BPB, TGOLN2, ASAP2, UGP2, GOLGB1, TMEM147, ATP1B3, MT-ND1, GCNT3, GYPC, COL3A1, EPCAM, MBTPS1, ASH1L, CD55, TM4SF1, CREM, IGF2BP2, PDCD6, ATP5MK, INO80D, PSME2, ERRFI1, MAML2, CYSTM1, TPM1, ATP6V1F, MUC16, AGAP1, ZNF160, CHLSN, UQCRB, RSRC2, SEC14L1, MRPL36, GCC2, SLC7A1, TMEM208, RESF1, MT-CO1, RAP2B, TMEM179B, TRIR, PGLS, ANKRD36C, NCOA7, KDM4B, YWHAZ, FUS, MT2A, GOLGA4, DPY30, TSHZ2, UNC50, C1S, ZFAND2A, CDC42SE1, MRPS21, DCUN1D5, FTL, C11orf96, RCAN1, PPA2, MAL2, SPATA13, TXNL1, ARID5B, HES4, ADH5, TMEM230, MLH3, ECH1, PTMA, LSR, PGP, MXRA5, RPL28, APOE, TMEM184A, LMNA, RPL41, RSRP1, PSMA1, ALDOC, EIF3G, CA8, SNRPE, MLLT6, IFIT1, WFDC2, MTRFR, ACKR3, DNAJA4, ATP5F1C, MYO1E, FAU, ABL2, TOR1AIP2, P4HB, TPCN1, DCP2, PFKP, GET3, TFRC, ITPR3, SRD5A3, PCDH1, SAA2, UQCR10, ARFGEF1, CSRP1, COX5A, UBE2L3, PIN4, PLEKHA1, MRPL47, COPS9, RBX1, GTF3C6, SNRPG, RPS12, NPEPPS, LNPK, TMEM256, GGA2, MRPL13, AKAP12, MDK, IFT25, RRBP1, ANXA5, TPBG, MKRN1, PATJ, TTYH3, CAMTA1, ATP5MJ, TKT, ANGPTL4, LRPAP1, HMGCR, TANC2, NUMA1, BOD1L1, DUT, CCDC146, PLCXD1, DCBLD2, SAT1, FOS, TENT5A, TES, CD24, METTL9, IER5L, KDM3A, MAN2B2, FKBP3, ZNF791, NIBAN2, DOCK9, TFF3, ZNF581, PRXL2A, KRT10, PPP1R14B, CCHCR1, ZMYM2, XDH, NDUFAF8, BDKRB1, CD83, SYTL3, MYO5B, SRGN, SPINT1, IFITM2, ROCK1, CA9, PSMA5, MRPL41, NIPAL3, STK4, ARRDC3, TNFRSF10D, POLR2F, NAA38, CARD19, SPCS1, SHPRH, PSMB3, SERPINA1, UBE2S, RBM41, ZBTB10, PRKAA2, EPPK1, RNASET2, NOTCH2, PSMD8, INF2, NDUFA13, BDKRB2, UBTD2, DIAPH2, LGALS3, COL6A3, CALD1, RPL31, SLC26A2, CLEC11A, COX7A1, COA6, ALKBH5, IGFBP5, CPD, UBA52, RPL18, CITED2, HOOK2, COX6A1, NKTR, RAMP1, SORL1, IGSF8, PIGP, PGM2L1, MRPL20, PGD, TMPRSS4, RBM39, LAD1, PRDX1, SNAPC3, SPRY2, TMEM158, PRKD3, TMEM205, LCN2, GABARAPL2, ARHGAP5, SUCO, VDAC1, PLA2G4A, MFAP5, GADD45A, PDZK1IP1, SNF8, RPS8, COX6C, RBM8A, MRPL55, MGST3, ZNF638, CXCR4, ZNF148, PRRX1, ZNF428, CCNT2, MX1, EEF1B2, MRC2, ODC1, CREB5, RSF1, PRR14L, SEC11A, MAP2K2, GBE1, JPT2, AKAP9, BLOC1S1, RASA2, SFRP1, TNNT1, SPINK5, EGR1, BACH1, RER1, HSPG2, GJA1, TUFM, ELOB, POLR2L, CP, ANAPC11, DNAJB1, MDH1, FZD5, CRIP2, ALDH2, MCTS1, TALDO1, TNFAIP3, SERPINE1, FBLN1, CD81, NOTCH3, KISS1R, STC2, NDUFB8, PSMC4, TNKS, FUT3, ATP8B1, ANTXR1, KLF4, RAB40C, EIF5A, ISG20, ATP5MF, HSD11B1, MCTP2, FDX1, PDCD5, TMEM101, LPCAT1, SUCLG1, H3-3A, CYP1B1, PPIB, SMAD3, SPARC, SKP1, MYO1C, SUMO1, RRM2B, KAT6B, DSEL, ADRM1, LIMS1, UCP2, ANKZF1, AIFM1, CNOT8, SEL1L, UACA, MSRB2, RCN2, SLC35E1, FAM3C, HLA-B, CASK, BNIP3L, MAP3K1, MRPL42, TUBA4A, MECOM, DVL1, NOL3, ALCAM, MZT2B, ALKAL2, MACC1, MPG, CTSB, CXCL16, ZNF593, CIB1, SLC38A1, UBB, NDUFA6, GPRC5A, PRDM2, TESC, GSTK1, IL1A, MBP, EIF4A1, MTR, SCAPER, TOP2A, KMT2A, MYOF, HIGD1A, PAX2, PHLDA2, CYCS, CTNNA1, MEF2A, CPM, KTN1, NDUFA12, ADAM10, FCHO2, VPS28, SELENOM, HLA-DMA, MT-ATP6, DNAH11, H1-4, PHIP, CCT3, HK2, RPL32, BCL2A1, ZNF292, CLDN7, IGFBP7, DSC2, SPHK1, BTBD7, SLIRP, MGMT, CMIP, SPINT2, RNF217, ZBTB38, SYNE2, RHOC, MMP1, SERINC1, GSTM3, ERO1A, PIAS1, MAGED1, CAV2, COPE, RND3, IL11, CEBPD, TGFBI, TPT1, TIMM13, NPIPB5, SH3BP2, SORBS2, TIMMDC1, PRRC2C, MT-ND3, CLINT1, RPL36AL, TAOK1, ERICH1, SLC25A5, SAP18, SC5D, STAT6, COX6B1, EIF4H, RPS6KA2, SPON2, CLDN12, MYH9, CCNY, MAPK8IP3, YBX3, UQCC2, HIF1A, WNT5A, TTC3, TXNDC9, SLC25A36, LDHB, NMB, AIDA, NBDY, SUN2, CCNA1, LEMD1, NINJ1, PPDPF, BCL9L, TMEM259, CARD16, PDHB, RNF19A, TRAPPC2L, MKNK2, PJA2, EDN1, OST4, RACK1, MXI1, TMEM245, ERH, APOL1, EEF1E1, LUM, DECR1, EIF3I, ZNF83, IL24, SCGB1D2, TRAPPC1, SPOCK1, IGFBP3, ZC3H6, NRCAM, EIF4B, CNOT4, SPON1, TXNDC17, KIAA1217, SSC5D, B9D1, ZNF721, MAP3K2, NME1, ANAPC4, LSM8, TUBA1A, CHCHD10, NDUFA1, NDUFB2, SEMA6A, AGTRAP, MAFB, LAMTOR2, PABPC1, PSMA4, SEC31A, BLTP1, RANGRF, OCIAD1, LRBA, CELSR1, KGD4, PTS, PLXNA3, PRXL2B, TWIST2, MRPL22, MXD1, ECE1, MTUS1, RPS10, CCDC85B, MICOS10, STC1, TGFA, SLC16A6, MRPL54, PTPRN, MT-CYB, BST2, PRKAG2, CAPN2, WIPI1, LNPEP, FKBP10, SEMA4B, RMND5A, TNF, MDH2, SRP19, OSBPL10, TMC6, OXR1, SEL1L3, ADRA2C, RPS27L, IFITM3, RAN, RAI1, P4HA1, BNIP3, DNPH1, GSE1, KYNU, SLC4A11, RANBP1, STMN1, SCEL, AFDN, ATP5MG, TMA7, RAB2A, NQO1, PTBP3, SIVA1, PAPSS1, COXFA4L3, MIMS1, GNG11, NASP, GRHPR, ERGIC3, RPL29, ANKRD37, MMP7, H1-3, AKAP17A, SRM, NUCB2, SNRPF, TP53BP2, GPX4, ITSN2, GNB1, CUEDC2, TXNIP, EID1, PROM1, COX5B, KRT7, MAP1LC3A, COX14, ATP5F1B, ATRX, IGFBP1, RAB32, DPT, IL1R1, FAT1, ANKRD12, CLSTN1, EMC6, SSBP1, C1orf122, CTSC, PDGFRA, CSNK2A1, ERCC1, CFI, EIF4A2, MPZL2, MPLKIP, FAM13A, RNMT, ACSL4, MRPL28, MAGOH, RCN3, ITGA5, IQGAP2, IVNS1ABP, ZBTB25, TMEM87B, PSMB1, ANKLE2, TMSB4X, VEGFA, BEX3, ARFGEF3, PPP4R3B, SBNO1, EGLN3, ATP5F1A, TMSB10, DDOST, VPS29, ITGA3, PARK7, UPF2, SP1, RPL24, MRPS16, UQCRQ, ARMCX2, CCT5, MCL1, ENO2, KLK11, DDR1, MALT1, PARD6B, TINAGL1, PIR, NFE2L1, MYO9A, GSTZ1, ERMP1, LAMB3, EEF2, PLAG1, FLNA, PEBP1, FDPS, BDH2, PTPRJ, ZNF217, CXADR, EIF3M, DHX32, SPRY1, UBE2H, AFF4, PDLIM4, UBXN1, TRMT112, GLRX, SETD5, GTF2A2, CSRP2, MRPL40, DAD1, PRSS8, TET2, IRS2, CHCHD2, MSLN, SRRM2, TMEM258, PSMB5, HINT1, ISG15, NDUFS6, RPLP1, HELZ, ASPH, LEPROTL1, PPP1R15A, EDNRB, PCOLCE, PPP1R10, TAF1D, SLK, MT1E, HLA-DQB1, MMP2, NBEA, TMPRSS3, RPL26L1, HLA-DRA, ITGB6, CCDC174, TRAF3, ATP5ME, CXCL3, SH3YL1, NAP1L1, PDGFRB, SVIL, EIF3K, AHNAK, SCAND1, APP, DEFB1, CELF1, CLMN, AGR3, RBP1, LSM5, MED15, SOD1, LSM2, PSENEN, TPM2, ARPC2, NAPEPLD, BGN, PNKD, HMGN3, STK17B, TXNL4A, DEPTOR, BDP1, COPS2, CD63, ATP5PF, EVA1B, LASP1, CCNI, CTSK, MUC1, RPS5, RNF183, NET1, N4BP2L2, FAAP20, GUCY1B1, SF3B6, RPL6, C2CD4A, TRIO, MYL9, SSR4, FOXO3, RNF141, CD2AP, SGK1, MRPS6, CFL1, YWHAB, MIS18BP1, RREB1, PKM, TNFRSF14, PFKFB3, KRT18, ABCA1, PSAP, TTC9, HNRNPU, PKN2, TNFRSF10B, SCGB2A1, CAPZB, SBNO2, POLR2J, HIKESHI, SHH, POLR2G, IZUMO4, S1PR3, KLF2, ALDOA, OPTN, ARLN, MPHOSPH6, TCIM, COL5A2, PLAUR, GBP1, TAB2, DNAJC3, BUD31, LMAN1, RPS23, RGS10, ALPG, S100A10, CDK12, SPAG4, KRT19, SBF2, NME3, GJB2, MRPS23, MAP7, LDAF1, CKS2, COMMD6, RNASEH2C, METTL26, MRPL3, DGUOK, PSMB2, RFC1, RETREG1, TACSTD2, FGF2, MINDY2, NDUFA11, LSM4, TMED3, GCSH, MIDN, GOLGA2, NDUFC2, CDCP1, ELOC, WDR45B, LAMTOR4, KDM7A, HLA-F, SSR3, IFT57, ATF3, ARL4C, COL27A1, ST13, CEP250, MACF1, COL7A1, STAG2, PSMB7, WNT7B, LOX, NDUFAF3, DYNC1H1, KRTCAP2, NAXE, RPL23A, WTAP, PALS1, ATP6V0E1, C19orf33, ATP5MC2, MLF2, TSPAN1, DST, NDUFA3, NHSL3, COL8A1, ITGB1, SEC61B, TMEM41A, CHI3L1, MMP3, NSA2, EPHA2, HSD17B10, IFI27L2, SLPI, CST1, C12orf57

Column: ADVS-10-2301868-s005.xlsx-Pro-phase-relative_to_Fig_7e
Caption: Supplemental Table 9  Click here for additional data file
Genes (367): KLF2, VIM, ALDOA, EPB41L2, BRD2, UQCRH, IER2, EMP3, SPINK5, SLPI, METTL9, ATP1B1, DEFB1, HMGN2, CA12, CXCL3, C19orf33, AGRN, ADM, LUM, NUCB2, CALB1, SLC25A3, TCIM, TM4SF1, PTPRF, SLC26A2, TNFAIP6, HSPA1B, NDUFB2, ERO1A, CFI, NCOA7, HIF1A, TNFSF9, MT-ND6, STXBP6, RCAN1, AGR3, SIGLEC15, DDIT3, HMGN3, ELF3, HMGCR, HLA-DQB1, CSF3, PAX2, SERPINA5, TFRC, FLNB, SH3BP2, EGLN3, S100A4, RASSF7, IGFBP3, FXYD3, HSD17B4, KLK11, MX1, IFI6, TFF1, NDUFS6, ARFGEF3, CYP1B1, TNFRSF11B, APP, ARLN, SLC2A1, SEC14L1, MRPL28, CCL2, STAT1, CXCR4, CCNA1, GSTK1, ITGA3, CEMIP, TMEM101, RIMKLB, ARID5B, SDF2L1, DNAJB1, SH3BGRL, TIMP1, INSIG2, PDZK1IP1, VEGFA, HES1, LAMA3, KYNU, PGK1, DHRS3, COL4A1, NFKB1, SNCB, MT1X, ATP5MC1, PAM, MAL2, RETREG1, ATOX1, AHNAK, RDH10, RPL26L1, NDUFB1, TBC1D17, MTUS1, NPEPPS, WFDC2, DNAJB4, NMB, GPRC5A, TSC22D3, APOL1, NDUFA11, COL18A1, HLA-DMA, BEX3, NHERF1, SMOC2, S100A10, CXCL1, MECOM, PRDX3, SPATA13, C1QBP, MUC1, ITIH5, HLA-DPB1, ITGB4, FIS1, AKAP19, POLG2, SLC6A6, LY6E, PLIN2, NIBAN2, IFITM3, TNFAIP3, TGFA, GDF15, LAMTOR2, ANGPTL4, CD74, JUNB, CCT3, GSTM3, BLOC1S1, CCN1, DNAH11, GADD45B, GPI, ASRGL1, CAPS, IGFBP7, ARRDC4, AIFM1, NDUFS8, LDHA, EDN1, FAM53C, IQGAP2, LAMB3, TUFM, PLXNB2, ATP5MC3, HSPA1A, MT-CO1, DECR1, MMP3, ISG15, PTGS2, MRPS6, SORL1, ID1, STX18, COPS9, ANKRD37, IER3, PAEP, PFKP, HLA-DRB1, CFTR, STC2, PARK7, CEBPD, NBDY, FABP5, PLA2G4A, RBPJ, DCDC2, CDCP1, MMP7, ATP5F1D, RBBP8, CD69, PLCG2, NDUFB3, ENO2, CFLAR, SLC5A3, RGS10, IL4I1, TNIP3, CHCHD10, TKT, CPM, WDR45B, ATP5F1A, SEMA4B, SCGB1D2, TESC, HLA-DRA, MIF, CCDC146, MGST2, ATP5MJ, TUBA4A, ID2, COXFA4, NINJ1, TFF3, ARL3, INHBA, LIF, C11orf96, WDR54, IGFBP2, PDLIM5, FLNA, SELENOP, NNMT, MSLN, AHNAK2, FDPS, COL3A1, ALDH2, MT-ATP6, MKNK2, TFF2, PAX8, ALKAL2, SH3GL1, MXI1, SYTL3, ZNF292, SLC25A5, NUFIP2, MT-ND3, HILPDA, SLCO4A1, KLF6, BST2, CXCL2, COL6A2, SPP1, BNIP3L, UQCRQ, SLC14A1, HOOK2, KISS1R, LONRF2, TXNRD1, HLA-DMB, LGALS1, SERPINA1, ACSL4, PAPSS1, IL11, FDFT1, MDK, MGST1, ANAPC4, SLC25A36, HLA-DPA1, PLEC, FCGRT, DCN, AP2S1, WSB1, BNIP3, NEDD9, TALDO1, PODXL, ZBTB38, P4HA1, GBE1, CCN2, MAFB, EIF3K, COL4A2, MUC4, SLC16A3, DYNLT3, ACSL3, MT-ND4, SPRY1, LEMD1, TMEM165, PPL, VKORC1, SRD5A3, DNM2, TFPI2, TMEM45B, TSPAN1, SCPEP1, CA9, FOS, RNASET2, MT-CO3, QSOX1, STMN1, CXCL8, MGMT, CSTB, TXNIP, GPX3, EPS8L2, PSMB6, PLOD2, SAA1, NCOA4, PXDN, SOD2, ARMCX2, MT-CO2, LDHB, SAA2, BBLN, TPM2, DDIT4, PRSS8, EGR1, RNF19A, IVNS1ABP, CALD1, TST, PSMA5, FAM162A, INTS6, FUS, NDRG1, TMPRSS4, SCEL, PROM1, IFI27, ENO1, KRT23, TPI1, LIMCH1, IER5L, DBI, ZFAND2A, PSMA3, MMP1, HSD17B10, GUCY1B1, ITPR3, EIF4EBP1, MT-ND1, SCGB2A1, COL1A2, ISG20, MT-CYB, PEBP1, BDH2

Column: ADVS-10-2301868-s005.xlsx-Pro-phase-Unnamed_6
Caption: Supplemental Table 9  Click here for additional data file
Genes (7): FOS, MMP7, HES1, LIF, WFDC2, JUNB, VEGFA

Column: ADVS-10-2301868-s005.xlsx-Sec-phase-Unnamed_0
Caption: Supplemental Table 9  Click here for additional data file
Genes (1286): MUC5B, COL1A1, ADRA2C, NDUFS5, ECM1, ECHS1, GPNMB, EIF3K, SPP1, RASSF7, ENY2, EVA1B, GOLGA4, TPBG, IFT25, PDPN, IER3IP1, MYL12B, PRDX3, COX7A1, EMILIN1, SLPI, SPCS3, TMEM119, STMN1, GAPDH, RPA3, ATP5F1B, IL1R1, PRELID1, CD68, RANBP1, IFITM2, NDUFA3, HSPA8, ARFGEF1, SLC7A1, ISCU, TMA7, SRGN, CREM, MRPL17, ECE1, GSTP1, BPTF, NFIL3, RETREG1, CRISPLD2, TMEM50A, FAP, EMC6, ECHDC1, DEFB1, NR4A1, FGF7, CIAO2B, MT1E, AKAP9, LRRC75A, GBE1, SVIL, EGLN3, MRPL22, PLOD1, PSMB4, KISS1R, PSMD4, EFHD2, TPP1, COL4A2, FLNB, ENO1, ATP1B3, SLC3A2, AKR1A1, FOXP1, SRP19, BGN, PFDN4, ANXA1, BDKRB1, PCDH18, ARL2, MLF2, UBE2E3, CLMP, MMP2, RGS4, LDHA, CITED2, OPTN, COX5B, SLC25A6, SLC25A37, PATJ, TMEM123, BSG, PTS, UBALD2, AKAP19, STUB1, KRR1, SH3KBP1, DGUOK, RPS7, DCBLD2, NDUFA12, MT-CO2, CA12, TRMT112, NUPR1, LPIN2, PRDX1, SLCO4A1, CSRP2, ZYX, CTSF, TPRKB, BTG1, GTF3C6, HMGB1, ITGA3, CTSL, ADI1, TPM2, EDNRB, GCSH, COMT, RSRC2, PSMC4, ZBTB38, SH3GL1, CAVIN3, NBDY, SPHK1, ATP5MG, NDUFAF2, PYCARD, NPEPPS, SELENOS, CTSA, EIF6, GPBP1, GPAA1, CCDC186, COPS6, SLC25A3, GTF2H5, SNAI2, JTB, CDK18, SERTAD1, CLDN3, SNF8, UQCR10, C12orf57, PFDN2, ADAM9, CIRBP, RPL4, HOOK2, TRAPPC1, DPP7, WFDC2, TMEM179B, BDP1, MCL1, UXT, NRG1, TIMP3, NDUFB7, SPRY2, TMEM160, PCM1, CHID1, WEE1, MAGOH, SNRPC, EEF1E1, LSM3, DDR2, NID1, TIMM17A, PSME2, FKBP10, EFEMP2, SPAG9, BNIP3, NANS, C1orf122, TM4SF1, NDUFAF8, PROM1, MCTS1, GLA, P4HA1, SSB, RER1, AHSA1, EHF, SELENOM, GPRC5C, MYL9, CMC1, HLA-B, RAB2A, SKP1, MEF2A, PAX8, LURAP1L, VPS28, CISD1, HMGN2, TMEM208, UQCC2, GNG5, IFITM3, BIRC3, MYC, SGK1, COA3, MDK, DNAJC8, NDUFC2, COL1A2, RAB13, NDUFA6, ANTXR1, ERRFI1, ITGB6, CXCL2, HSPG2, KMT2C, CYSTM1, C19orf33, MAN2B2, COL12A1, MAL2, PSMD7, MED21, COPS9, KMT2E, PSMA3, PSMG1, GPATCH2L, CERT1, FSTL1, FDPS, TBCA, CAST, DCTN3, CYB5B, BNIP3L, S100A9, PLIN2, AFDN, BLOC1S1, TCEAL7, ARPC3, RPS5, PDZK1IP1, ATP5MC3, CD99, MASP1, TNFRSF11B, NPC2, CCHCR1, TUBA1B, CCL2, DSC2, RCN2, LAMTOR4, OAZ1, GPRC5A, AKAP12, IL1A, CAMLG, COX6A1, HNMT, LRPAP1, MANF, GEM, HGF, ISG15, TIMM13, MT-ATP6, MMP7, RWDD1, COX4I1, CCT5, TSHZ2, ERP29, NDUFV2, MGST3, PCBP1, PDLIM5, ITGA1, IGFBP1, COX8A, PSMA4, HDDC2, MRPL13, PDCD5, EMC3, LSM5, NDUFA1, CD40, S1PR3, COL5A2, LTBP1, DSEL, ATP6V1G1, RPL24, IGFBP4, PKN2, IER3, NCALD, C1QBP, UQCRB, TPD52, ITCH, MT-ND3, COX7A2L, SEC61G, SEMA4B, MRPL32, ZMYND8, CXADR, GNG11, ATP5MK, NACA, ATP5IF1, CDC26, MAP2K2, MZT2A, SELENOK, ASH1L, CCNA1, MALL, PCBP2, GLRX2, PIN4, MXI1, UBE2L3, MAP3K2, CCNG2, PADI1, TMED10, SLFN5, SLC25A36, STC2, ELOB, CD46, F11R, NDUFS6, MRPS7, DNAH11, HINT1, NDUFB4, GREM1, RNF213, UPP1, ALCAM, TIMP1, SEC22B, IL13RA2, LY6E, H2AZ2, EID1, SRPRB, CFL1, IZUMO4, NQO1, SSU72, ISOC2, PHPT1, TTC3, TCEAL9, DDIT4, TXNL1, KDM3A, MKNK2, CRTAP, STRAP, COL7A1, ATP5PB, SELENOH, SRM, ERCC1, CSF3, TFPI2, APLP2, LSM8, RPL6, TM2D1, PTPRF, PHB1, TANC2, MORF4L2, TRAPPC2L, TES, RGS10, TMEM158, RAB31, SLC2A1, POLR2J, TMEM256, PDGFRB, BICD1, CYCS, DUT, SAT2, DKK1, LY6K, RIN2, CUEDC2, NDUFB5, PERP, KYNU, IGFBP3, LAMTOR2, BASP1, FAU, CHCHD1, SAP18, B2M, MGST1, SNRPD2, METTL9, SCEL, HLA-A, PLAU, PACSIN2, ANKRD28, CALU, PCOLCE, MICOS13, POLR2F, BMP2, GALNT3, TMEM258, SCAND1, SNU13, MRPL55, SPON2, RPS27L, LSM2, IL11, IGFBP7, NENF, SERPINH1, MAP1LC3B, MFAP5, SYNC, EZR, INSIG2, TMED3, TNFAIP6, ANAPC16, CTSB, SERPINE2, ALKBH7, RSF1, CLTA, FIBP, WDR45B, NASP, NDRG1, GSTM3, CEBPD, SMG1, LIMCH1, SERP1, DPT, MRPL28, NDUFB6, TFF1, SYNGR1, EMC7, COA6, UQCR11, EIF3I, COXFA4, ZNF706, MT-CYB, MACC1, NDUFA11, FXYD5, SMIM26, UBXN1, LSM7, CDKN1A, VEGFA, PSMA1, PSMB7, TUFM, LAMA3, MXRA7, COX6C, PHLDA1, OGA, TRAPPC4, BAZ2B, RAMP1, DCUN1D5, PRSS8, LGALS1, DYNLT3, CHMP2A, NDUFB10, ATRX, SSR3, SHH, TUBA1C, ZNF148, SF3B6, KRTCAP2, TIMP2, ANTKMT, FKBP7, WIPI1, CKS2, AGR3, ANKRD37, SERPINB2, DDOST, RBPJ, CKLF, ANAPC11, HSD17B10, CTSC, OAF, COL6A2, TMEM101, POMP, APRT, TOMM22, CLEC2B, NDUFB11, AK4, NME3, STOML2, SYNE2, NDUFA13, MRPL33, MRPL34, CCN2, ATF3, IL4I1, REEP5, NDUFAF3, MRC2, UBE2D1, TRIB1, CXCL3, ATP5PF, CCT7, LRRFIP1, DNAJC15, HSBP1, GJA1, HLA-DRB1, MRPS12, ALG5, SORL1, RPS10, ANAPC13, TGFA, NDUFS4, BTG3, SSBP1, RIOK3, EPS8L2, ID2, NDUFS8, BEX3, S100A16, PSMB2, DAD1, MRPL27, APOL1, ARRDC4, MPZL2, HMGA1, MRPL52, UACA, TWIST1, PJA2, SRI, ATP1B1, H2AJ, FIS1, TCF4, SPARC, SERF2, NAMPT, ITPR3, CCDC85B, FTL, RNMT, CLINT1, SRSF9, SERPINA5, LNPK, CHCHD2, OAT, EIF4A2, CEMIP, RRBP1, SEC13, CAV1, MORN2, HLA-DQB1, UBL5, PSENEN, SERPINA1, TMEM120B, PXDN, PSMB1, TMEM147, THBS1, BTG2, NAA10, NDUFB3, LAMTOR1, RBM8A, TMOD3, MRPS15, BDH2, TUBB4B, UQCRQ, DAB2, PFDN5, LSM6, ADAMTS5, NUCB2, BST2, LSM4, MT-ND1, TMEM141, NUDT5, DYNC1H1, PSMD8, MMADHC, DTWD1, PRMT1, FNDC3B, H3-3A, ANKRD11, GPX4, TMPRSS3, NDUFB9, EDF1, COMMD4, UBE2B, PLAT, ENG, PSMB6, MUC16, TXNL4A, ATP5F1A, ATP6V0B, NME4, METRN, PRRX1, PPL, KDM7A, PSMG3, EIF4E, MMP1, IVNS1ABP, CYC1, NAA38, PGLS, BAX, CSNK2B, MRPS33, DSG2, RBIS, GSTO1, SAR1B, CHPT1, LAMB3, PRDX2, ZEB2, DNAJC19, ATP2B1, TUBA1A, PKM, SEC62, COL6A1, IFI6, SLIRP, CNPY2, C19orf53, LMNA, DYNLL1, MGMT, FCGRT, NUDC, SNRPF, MAGED1, ISLR, ARL3, AP2S1, ORMDL1, SERINC2, MDFIC, PDGFRA, RAB32, MAP3K8, TALDO1, LGALS3BP, NDUFS2, RTRAF, TGFBI, RIMKLB, PDCD6, SELENOF, CDA, BDKRB2, RHEB, PHF3, THBS2, SRD5A3, VPS29, REX1BD, CHI3L1, HIGD2A, SPEN, MRPS16, MRPL42, ANGPTL4, RAI14, CDCP1, IFNAR1, ZNF638, SPINT1, CCDC71L, GPR183, NOP10, OSER1, ACSL4, MUC12, DBI, SLC38A1, PPIC, LMO4, ZNF292, RPS19BP1, GADD45A, MED31, SPECC1, TOP1, ERGIC3, MINDY2, CD74, UBB, ATP5ME, MAP1LC3A, PARP14, SPCS1, SNRPB2, PRXL2A, HLA-F, AHNAK, AMFR, ERO1A, ISG20, PUF60, MAT2A, LDHB, UQCRFS1, LAMC2, CCNL1, NICOL1, GLRX5, SCGB1D2, ZNF395, ATP6V1F, TAF10, MRPL20, PTP4A1, GPX3, FBLN1, DECR1, NR2F2, ITGA6, CXCR4, ARFGEF3, IL24, NAA20, HNRNPU, SRSF3, JUN, DPY30, AGR2, COX5A, KRT23, RNF181, TRIR, HLA-DMB, PAEP, ERH, NNMT, RAB5IF, CDH11, LSM10, FOXO3, MRPL18, PPIB, RCN3, NBL1, POLE4, MYOF, MMP26, VAMP5, XBP1, CALM2, GOLT1B, ITGB4, MPHOSPH6, GLIPR1, NKTR, QSOX1, STC1, ZKSCAN1, WNT5A, NEDD8, FKBP1A, IGFBP5, REXO2, TSLIG1, MRPL57, TXNIP, GPI, ORMDL2, AGRN, ARF4, DCTN6, SUCLG1, MYL6B, NDUFS3, CST3, LGALS3, UBE2S, POLR2I, RNF7, WTAP, SMOX, RBX1, NDUFB2, RABAC1, PSMA5, MPC2, PHLDA2, RAN, CRIPT, FOS, TMEM205, PRDX4, EMP3, MTLN, SEL1L, LMO7, ZFAND5, SOD1, RPL26L1, EIF3G, ATP5PD, COPRS, CTNNB1, IFT43, PSMB5, FGFR1, ARID5B, AURKAIP1, SCGB2A1, ARG2, KTN1, TUSC3, CA9, DYNC2I1, PTTG1IP, SPCS2, NDUFS7, PARK7, OST4, SWI5, UBA52, SH3BP2, GTF2B, CHCHD10, CREB5, CCDC59, INHBA, SIVA1, DNAJA1, POLR2G, COX7A2, PLXNB2, C1orf56, MT2A, MRPL47, POLR1F, MRPL23, IFI27L1, EIF3E, TPGS1, SEC11A, METTL5, PHB2, ARPC1B, DSP, SLC7A11, PSMC5, SEC61B, COX6B1, EIF4A1, RPL27, DDT, NDUFAB1, RHOC, RORA, GET3, TAF9, TMPRSS4, ATP5MC2, ABHD17C, ARL1, CALB1, NDUFA5, LMAN2, TMEM59, TNFRSF12A, RSL24D1, MRPL40, TMEM219, PTHLH, SNRPD3, ADAMTS1, SDCBP, RAB11FIP1, HOMER3, TACSTD2, CXCL8, COX17, UQCRH, SNRPE, GSTK1, NCOA7, HLA-C, WDR83OS, ANKRD10, IFI27L2, EIF3M, VIM, SLC26A2, PLPP5, POLR2L, MRPL41, MYL12A, PPFIBP1, MMP3, LPP, A1BG, CDC42SE1, AKR1B1, FDFT1, SLC22A17, CHCHD5, B3GAT3, SLC25A5, TET2, TOMM7, SSR4, CYP1B1, CD81, AKR1C3, ASPH, PAPSS1, TMEM167A, BUD31, MBP, PDLIM2, KGD4, KIAA1217, H4C3, GDF15, SCD, HSPE1, TRAPPC2B, MPLKIP, SUMO1, ADRM1, MRPL54, SMIM3, LSM1, CARD19, DCN, MZT2B, HLA-DMA, PRDX5, RAB34, GABARAPL2, ID4, TIMM8B, CLEC11A, MFAP2, ARMCX2, MT-CO3, YWHAB, PDE4B, MRPL51, CNIH4, ADH5, EIF4EBP1, S100A13, PFKP, CD2AP, COQ10B, EEF1D, HMGN3, MSRB2, TMEM45B, SF3B5, SEM1, ATP6V0E1, WLS, PPP1CB, CXCL1, IGFBP6, ANXA5, PAMR1, APOL2, SSC5D, SDF4, IFT20, ARHGAP5, KMT2A, HILPDA, FKBP11, LAMTOR5, RNASET2, PKIG, CEBPB, MUC4, RARRES2, CALM3, ASRGL1, FAAP20, APOE, CD248, ABCA1, COX7B, MGST2, FDX1, NET1, ITSN2, NDUFC1, PET100, WASF2, PRDX6, KDELR2, NIT2, SDF2L1, RPL18, SOX4, ANO6, HSD11B1, TIMM10, ST14, ZNHIT1, PEBP1, SFRP1, ATP5PO, PSMA2, MRPL43, NRIP1, SLC5A3, MRPS18C, LPAR1, CALD1, DRAP1, SUMF2, TWIST2, EREG, RNASEH2C, AHNAK2, GOLGB1, POFUT4, RPL10A, FHL2, COL8A1, SLC6A6, UBE2H, MT-CO1, ATP5MJ, PGK1, IFI27, WSB1, MT-ND2, BHLHE40, KRT10, DNAJB6, TBX3, RGCC, CSRP1, TMF1, EEF1B2, COPE, MET, ILF2, TNFAIP2, NDUFA2, SNRPD1, LAPTM4A, C1R, JOSD2, PTGS2, POLR2K, MYDGF, TINAGL1, SRA1, TPR, IAH1, RBP1, TMEM230, TCEAL8, FAM43A, MACF1, DYNLRB1, TCEA1, DYNLT1, EIF4A3, SLC1A2, NHP2, PNKD, TXN, S100A11, RNH1, PHKG1, MFAP4, C11orf96, NDUFB8, SUB1, PTMS, SYTL3, TSPAN4, SPOCK1, NME1, PLEKHA1, MDH2, MRPS23, MRPL36, ELOC, CP, COL6A3, ITGAE, ATP5MC1, CSNK2A1, SERPINE1, SNRPB, PFKFB3, SSR2, MUC1, HIF1A, NTMT1, CUTA, ATOX1, MDH1, NBEAL1, EIF1B, TMEM9, DHRS3, MRPS6, ATRAID, ATP5MF, RCAN1, PSMB3, PDLIM4, SH3YL1, MME, SST, CAPZB, NDUFB1, TGIF1, ARF5, COX7C, TMEM165, COMMD6, SELENOP, SNRPG, HMGCR, BACH1, PIGP, TFAP2C, CSTB, TXNDC9, MMP14, C1S, ITGB8, GYPC, ATP5F1C, PLOD2, RAB1A, GOLGA2, PAX2, TMBIM4, AK6, ECH1, NINJ1, COL5A1, FAM3C, MT-ND4, GLRX, LUM, ETFB, COA1, ENO2, SRP14, ZNF593, CDC42BPB, CPD, STAT1, ATP5F1D, GCC2, LLPH, MRPL50, KPNA2, CNIH1, ATP5F1E, PTTG1, COL4A1, FKBP3, RND3, CTSK, TFPI, EIF5A, LEPROTL1, TEAD1, PTPRN, MRPS21, MPG, TST, HIGD1A, VASN, HIKESHI, OSTC, FKBP2, CAMTA1, CTNNAL1, ANKLE2, PTBP3, GTF2A2, RFXANK, AGTRAP, RASSF8, CD63, IFITM1, HNRNPH1, BOD1L1, UNC50, CARD16, APP, ETS2, H2AZ1, ITGA11, COX14, YIF1A, BANF1, HLA-DRA, BBLN, AREG, COL3A1, FNBP1L, FGF2, TXNDC17, MAGED2, CPM, RPL36AL, MICOS10, MTUS1, TBC1D17, UCHL1, PSMA7

Column: ADVS-10-2301868-s005.xlsx-Sec-phase-symbol
Caption: Supplemental Table 9  Click here for additional data file
Genes (7): SPP1, NR2F2, PAEP, SCGB1D2, SCGB2A1, MMP26, VIM
